Paper: PMC13809694
Source: Rummagene, which extracts columns of genes from supplementary tables. Genes are given as human symbols even where the study used another organism, and not in the table's order.

Column: JCMM-30-e71466-s001.pdf-6-Gene
Genes (22): ACTA2, C1QA, C1QB, C1QC, CD163, CEBPB, COL1A1, COL1A2, DCN, FN1, HSPA1A, HSPA1B, LMNA, LUM, MT1E, MT1X, MT2A, MYH11, NFKBIA, SPP1, TAGLN, VCAN
